Paper: PMC4067600
Gene lists read by software from the paper's tables and supplementary files (Rummagene). Names were converted to human gene symbols, whatever the organism studied; row order is not kept.

Column: v1.xml-Table_2-Viral_Receptor_Binding_Moiety
Genes (8): ACE2, ANPEP, CD55, CR2, CXADR, HLA-C, ICAM1, NUCLEOLIN
